Paper: PMC12229883
Source: Rummagene, which extracts columns of genes from supplementary tables. Genes are given as human symbols even where the study used another organism, and not in the table's order.

Column: Supplementaryfile1.docx-0-Gene
Genes (9): GPER1 ST14 DZIP3 E2F5 ZNF366 LHFPL2 CYLD ADAMTS2 HIVEP2
